Paper: PMC13735745
Gene lists read by software from the paper's tables and supplementary files (Rummagene). Names were converted to human gene symbols, whatever the organism studied; row order is not kept.

Column: Supplementaryfile1.docx-0-Target_Protein
Genes (7): ANKRD1, GAPDH, MERTK, AKT1, SUMO4, ZNF593, SUMO1
